Paper: PMC4344494
Source: Rummagene, which extracts columns of genes from supplementary tables. Genes are given as human symbols even where the study used another organism, and not in the table's order.

Column: gkv037.nxml--Mammalian_ortholog
Caption: purified biochemically, sequence comparisons predict that C. elegans Mediator consists of 29 subunits (Table **1**)  List of C. elegans Mediator subunitsMED1MED1LMED4MED6MED7MED8MED9MED10MED11MED12MED13MED14MED15MED16MED17MED18MED19MED20MED21MED22MED23MED24 (MED5 in Saccharomyces cerevisiae)MED25MED26MED27 (MED3 in S. cerevisiae)MED28MED29 (MED2 in S. cerevisiae)MED30MED31CDK8CycC
Genes (27): CCNC, CDK8, MED1, MED10, MED11, MED12, MED13, MED14, MED15, MED16, MED17, MED18, MED19, MED20, MED21, MED22, MED23, MED25, MED26, MED28, MED30, MED31, MED4, MED6, MED7, MED8, MED9
